Gene lists read by software from the paper's tables and supplementary files (Rummagene). Names were converted to human gene symbols, whatever the organism studied; row order is not kept.

Genes (533): PRMT1, RPL28, PRKAR1A, SNRPB2, CBX3, CD274, SNRPD2, ORMDL1, CCT4, MVP, HEXB, PPT1, RASSF2, CISD1, SAE1, GMPPB, GAPDH, RPS23, PTP4A2, PCBP1, UQCRQ, ACOT7, CORO1B, ACTR3, PDK3, SNRPD1, SGPL1, MCCC2, RAB14, PLAC8, CFL1, TARDBP, NAE1, DDOST, ACAT1, PHGDH, ARF1, UBE2V1, DARS1, RPS15A, MYL6, HAAO, JTB, ALDH3A2, ADRM1, AIFM1, GART, EHD1, ATG3, EEF1A1, ANXA6, COPZ1, DBNL, H2AC1, TOR3A, WARS1, COX5A, CSK, KCTD12, SEPTIN6, ACTC1, COXFA4, STOML2, GDI1, TIMM13, RPL22, CAPG, NFKB2, PGK1, MYH9, EIF5A, AP1M1, PDCD6, KYNU, RAB10, TMPO, H2AZ1, ARF6, CAPZA2, DDT, PTPA, ANXA1, CBX1, NUDCD2, CNDP2, DYNLRB1, PFDN5, HNRNPC, NDUFA10, GNPDA1, PPIA, ARPC5, AKR1A1, AS3MT, FH, P4HB, REL, SELENOF, IRAK4, HINT2, SLC25A35, ABHD12, PRDX3, PPP6C, DNM1L, FIS1, CYCS, CISD2, CORO1A, PFAS, COPS3, PTBP3, SUGT1, PURB, CDC37, NT5C, RPS9, RALY, VASP, LGALS1, JAGN1, SEPTIN7, STK24, FTL, PPP4C, TAGLN2, SNRPF, ESAM, PTS, NUCKS1, NEDD8, KHSRP, MT-CO2, SERBP1, ERO1B, ATP1A1, RPL27, DNAJB1, ACTA1, AHCY, S100A10, FAM107B, RPS16, PSME3, ALDH2, SERPINF1, RTCA, S100A9, TRAPPC6B, KARS1, ATP6V1A, CNN2, SRP14, HNRNPF, PSMC3, BUB3, ETFA, SRSF3, TRAPPC1, STAT5A, ERLIN2, ANXA2, SSB, DLD, TAP2, ATIC, UBA1, GNG10, COPE, DCPS, PPP3CA, SEPTIN9, NAP1L4, CPNE2, ATP6V1B2, NAP1L1, EIF6, FKBP2, SOD2, PSMD7, NUDT21, RPL23, RPS17, TXNDC17, PEF1, SCP2, PAFAH1B3, GLRX3, ARF3, HNRNPA0, IRF5, CTSC, NDUFS7, SSR3, PTGES3, TUFM, BCAT2, BCL2A1, STAP1, RAB8B, GOLPH3, ASAH1, NMI, CMTM7, EIF3H, ALDOA, NAMPT, ERMP1, GPX1, DCUN1D1, VPS26A, H2AX, ENO3, FAU, SPTLC1, GLRX5, CTNNA1, LYZ, EIF4A3, FABP5, TSNAX, SFXN1, SH3BGRL3, SLC25A4, DNPEP, NINJ1, TPP1, TBC1D4, STK4, TMED2, APEX1, CCR7, SPCS1, ELOC, SEPHS1, TXNRD1, EIF3F, RNH1, RAB43, GRN, YBX1, GOT1, RPL5, ACOX3, CCT8, MAGOH, RAB7A, ILF2, CDV3, AP1S3, IFI35, ALDH1B1, PSMC1, HSP90B1, VPS35, ACADL, PRPSAP1, PLGRKT, SEPTIN2, FDPS, HNRNPU, HCLS1, ISG15, TBCA, DNAJB11, BRK1, MAPRE1, PKM, BCL2L14, PPID, NDUFA7, FCGRT, IFI16, LSM6, HAT1, TPRG1L, SNAPIN, ST13, PSMD9, HM13, GMPPA, KPNA4, ATP5PO, BCAP29, RCC2, HADHA, VWA5A, SFXN3, NDUFS8, HLA-A, MAGOHB, OSBPL8, UBE2L3, DPYSL2, NDUFS4, TXNDC5, BASP1, SH3GLB1, RPS26, HNRNPD, ABRACL, SNRPD3, PSMD11, DDX6, DDX39B, REEP5, NDUFB7, ETF1, SH3BGRL, CLTC, GRB2, PDCD1LG2, TALDO1, VKORC1L1, SYNJ2BP, HNRNPM, ACADM, RPS7, TCP1, RAB1B, ARPC1B, FAM162A, CASP6, PLEK, NCKAP1L, DNAJC3, PSMD6, PABPC1, ACTR2, NIF3L1, ACLY, DNAJC7, UBE2D2, PSMC2, HCK, SRRT, MDH2, SSR4, PARK7, EIF2S3, INTS6, ZYX, PSMB4, ATP5MF, DRG1, PTBP1, NCF1, RPS20, SDHC, ZFAND6, MYL12A, CAT, IER3IP1, FUNDC2, CTSD, LAMTOR1, NMT1, PSMD3, LIPE, H2AZ2, UBA3, PRKACB, HSP90AB1, RPS21, LIPA, LRRC59, NME2, UBE2N, OAS1, PEBP1, COX4I1, RASA4, CHCHD2, NCCRP1, DCTN2, ESYT1, RAB18, KRTCAP2, PDIA5, NUDT5, SRSF7, TRAF1, TWF1, IRF8, SNX5, NONO, ERLIN1, KMO, SNAP23, PYCR3, NDUFB6, TWF2, NASP, TMEM43, CDIPT, CCT2, UBE2I, GATM, MAP2K1, STAT3, PREB, NDUFA11, SUMF1, FEN1, ASL, STAT2, GPI, NDUFV2, HADHB, OAT, KDM6B, PTPN1, HNRNPK, XTBD1, FLOT1, PSMB3, JAK1, RPS28, HPRT1, ARPC5L, GLRX, TPT1, IDO1, CSTB, RAC1, ANXA3, OSTC, PSMG3, COX7A2L, LAMTOR5, LYPLA1, PSMD4, ANXA11, CTSH, EIF4A1, GNG12, HNRNPAB, IDH1, PDCL3, RPL38, CHP1, PCNP, KHDRBS1, GRK2, PSMB2, IFIT2, CKB, MIF, GM2A, MPEG1, GLIPR2, STAT1, TPD52, UBL5, MGST1, MAPK1, GSPT1, FCRLA, RPS25, ANXA4, GABARAPL2, ATP6V1H, ACAA1, RPL35, IQGAP1, RAB1A, PDIA3, TMEM256, COPS6, TPD52L2, RPS10, STRAP, SDCBP, NDUFV1, DPY30, SERPINB1, MMGT1, PPM1G, CPNE3, TMEM33, SF3B3, GNAI3, BLMH, PFN1, UGGT1, PCBP2, ACTL6A, RAB9A, NCSTN, PHF5A, PABPN1, SEC11A, EMC3, STX8, COPS4, CREG1, CTBP1, STAT5B, GCA, DDR1, PSMD5, POLR2H, HSPA1L, CSNK2A1, NAAA, SYNCRIP, NME1, MOB1B, SDHA, PSMD12, MOB1A, ELAVL1, FSCN1, NMRAL1, SAMSN1, NSFL1C, PTPN6, PSMD13, ANXA7, THYN1, COPB1, AHSA1, ERP44, NUDC, UFM1, SUMO2, MREG, PRDX2, DDX39A, AP1S2, ITIH3, IL16, PPP2R1A
Column: 41467_2021_24785_MOESM5_ESM.xlsx-GO_Annotation-Symbol
Caption: inflammatory cytokine known to activate the Trp catabolism pathway3 and, as shown in Fig. **2**  Supplementary Data 2

Genes (102): EEF1A1, DIDO1, RMDN3, H2AC12, HSPA8, VCP, TUBB4B, PKP1, RBM3, CKAP4, PPFIBP1, GSDMD, ECHS1, SFN, KPNA6, SERBP1, PPP2R1A, ACOT7, RPS18, KPNA3, TUBA8, GSTP1, ACTG1, PACSIN2, H2AJ, P4HB, GAPDH, KMO, PGAM1, KPNA4, LMNB1, PRDX2, HSP90B1, GDI1, BABAM1, IDO1, HMGB2, COL2A1, H1-2, UBC, NPM1, GTF2E1, SYTL4, CS, UQCRC2, EIF4G1, DBN1, ISG20L2, HDAC1, CPOX, CORO1A, ENO1, HNRNPK, POLR1A, SF3A3, ACTB, LDHA, ANXA2, RNF213, PRDX1, MYH9, PPP2R1B, MYCBP2, RCN3, LCP1, H1-3, HYDIN, CPS1, CFL1, HSP90AA1, BECN1, TTBK2, RPS27A, SLC25A24, PFN1, H2BC12, FTO, ARID5A, HSPD1, EIF4A1, SERPINH1, ASAP2, TUBA4A, CNN3, HNRNPA2B1, HSPA5, RPL9, STAM2, INSRR, EEF1A2, NUCB1, SOD2, ERP29, PLEC, CAPRIN1, SHANK1, KPNB1, HPRT1, CALR, VIM, PRPH, HNRNPC
Column: 41467_2021_24785_MOESM4_ESM.xls-Proteomic-Table_1S_Proteomic_Analysis_of
Caption: In the primary pathway (http://www.genome.jp/kegg/pathway/map/map00380.html) Trp is metabolized to N-formyl-kynurenine (by IDO**1**)  Supplementary Data 1

Paper: PMC8295276
